Paper: PMC10695912
Gene lists read by software from the paper's tables and supplementary files (Rummagene). Names were converted to human gene symbols, whatever the organism studied; row order is not kept.

Column: 13619_2023_Article_181.nxml--BMP_members
Caption: The core BMP signaling components are largely conserved across metazoans (Massagué **2**)  The BMP family members and their receptorsBMP2BMP4BMP5BMP6BMP7BMP8BMP9BMP10BMP15BMP3aBMP3BGDF5GDF6GDF7AMHGDF15
Genes (13): ACVR1 AMH BMP2 BMP4 BMP5 BMP6 BMP7 BMP8B BMPR1A BMPR1B BMPR2 GDF2 GDF6

Column: 13619_2023_Article_181.nxml--Ligand
Genes (16): AMH BMP10 BMP15 BMP2 BMP3 BMP4 BMP5 BMP6 BMP7 BMP8B GDF10 GDF15 GDF2 GDF5 GDF6 GDF7
